Gene lists read by software from the paper's tables and supplementary files (Rummagene). Names were converted to human gene symbols, whatever the organism studied; row order is not kept.

Genes (65): BARD1, BRIP1, CTNNA1, FANCA, EGFR, ERBB2, CDK4, AP2S1, BRCA1, EPAS1, FANCL, ATM, CDC73, EXT1, BUB1, BRCA2, BAP1, BMPR1A, DGCR8, DIS3L2, ENG, CPA1, ATR, DKC1, DROSHA, CHEK2, AXIN2, DLST, CEBPA, BUB1B, AKT1, FANCF, EGLN1, ALK, CDKN2A, CEP57, CASR, CTR9, CFTR, ERCC4, CDKN1B, BLM, FANCC, FANCD2, AMER1, EXT2, ASXL1, FANCG, ACD, CTC1, ELANE, ELP1, CYLD, FANCE, EPCAM, DICER1, AIP, EZH2, ARID1A, CTRC, CDKN1C, FANCI, APC, FANCB, CDH1
Column: crc-26-0229_table_s2_suppst2.pdf-0-ABRAXAS1

Genes (65): PARN, MC1R, GATA1, FBXW7, MDM2, MLH1, PALB2, LZTR1, KDM3B, PDGFRA, PIK3CA, MSH6, HACE1, KIT, MDH2, MLH3, IGF2, FH, POLE, KIF1B, MAX, PPM1D, MITF, POT1, PTCH2, PTEN, MPL, NYNRIN, PALLD, PTCH1, NF1, MUTYH, GNA11, NTHL1, GPR161, GEN1, NOP10, PHOX2B, PRKAR1A, FLCN, PMS2, MEN1, GCM2, HNF1A, MBD4, HOXB13, PRSS1, MSH3, FOCAD, GATA2, GPC4, GALNT12, RAD50, NHP2, GREM1, POU6F2, MSH2, HRAS, NBN, POLD1, GPC3, MET, MRE11, HNF1B, NF2
Column: crc-26-0229_table_s2_suppst2.pdf-0-FANCM

Genes (60): RNF43, XPO5, SPINK1, USB1, RUNX1, RHBDF2, REST, RPS29, SDHA, WAS, STK11, TINF2, VHL, SMARCB1, RAD51C, RPS26, SDHAF2, RPL11, SDHD, TSC1, XRCC2, WRN, WT1, SLX4, SPRED1, WRAP53, RECQL4, TRIM37, RPL19, RPS20, RET, RPL5, TERT, RPS19, RPS10, RPL35A, TRIP13, TMEM127, TP53, USP45, SUFU, RPL26, SMAD4, SMARCA4, SUCLG2, SLC25A11, RPL15, RECQL, RB1, TRIM28, SMARCE1, SDHC, RINT1, TRPV6, RTEL1, TSC2, RPS7, RAD51D, SDHB, RPS24
Column: crc-26-0229_table_s2_suppst2.pdf-0-RAD51

Genes (65): FANCM, EPCAM, DNMT3A, DNAJC21, FASLG, ACD, CHEK2, FANCE, HAX1, BLM, DDX41, FANCD2, FANCG, HOXA11, BRCA1, BLOC1S3, BRCA2, CD40, GLRX5, GP1BA, ALAS2, ANKRD26, EFL1, BRIP1, ERCC6L2, FAS, FANCC, FANCI, CEBPE, FANCL, CXCR4, HPS1, GINS1, DNASE2, CLPB, ETV6, FANCA, EPO, ATM, ATRX, HPS4, GATA1, ATR, ADA2, G6PC3, HPS3, CBL, CSF3R, HLTF, GATA2, AP3B1, AK2, DTNBP1, CTLA4, CTC1, BLOC1S6, GFI1, ERCC4, ELANE, CDAN1, FANCF, FANCB, CEBPA, CD40LG, DKC1
Column: crc-26-0229_table_s2_suppst2.pdf-0-ABCB7

Genes (64): IKZF1, POT1, RPL18, MLH1, KDM1A, RPL26, RPL11, KCNN4, LYST, MBD4, NBN, RPL27, NHP2, IFNGR2, PMS2, RAD51, JAGN1, RAD51C, RAD23B, LAMTOR2, PTPRJ, RPL31, MECOM, HPS6, MYSM1, MYH9, PAX5, PTPN11, RAC2, MPL, PARN, MAD2L2, PALB2, RECQL4, RPL17, LIG4, RPL35A, RPL15, HTRA2, KRAS, HYOU1, KLF1, NRAS, NAF1, JAK2, NPM1, RAB27A, PGM3, RFWD3, NF1, RPL5, PUS1, RBM8A, MSH2, PIEZO1, MAGT1, PRF1, RPL35, MPIG6B, MSH6, RPL19, NOP10, ITK, ITGA2B
Column: crc-26-0229_table_s2_suppst2.pdf-0-HPS5

Genes (59): RPS24, TSR2, SAMD14, SEPTIN6, RPS20, SLC25A38, STIM1, RPS27, SLC19A2, SRP72, RPS19, RPS17, STK4, UNC13D, ZCCHC8, RUNX1, XRCC2, XIAP, WAS, TCN2, TUBB1, SMPD1, WRAP53, USB1, SBDS, SLX4, SEC23B, RTEL1, SMARCD2, SAMD9, SBF2, VPS13B, SLC37A4, TIMM50, STX11, TCIRG1, SETBP1, TERT, SAMD9L, THPO, SH2D1A, SRP54, STN1, UBE2T, VPS45, WDR1, TET2, STAT3, RPS7, RPS15A, RPS26, TINF2, RPS28, STXBP2, TBXAS1, WIPF1, RPS29, TAFAZZIN, TP53
Column: crc-26-0229_table_s2_suppst2.pdf-0-RPS10

Paper: PMC13595835
